Paper: PMC7863934
Source: Rummagene, which extracts columns of genes from supplementary tables. Genes are given as human symbols even where the study used another organism, and not in the table's order.

Column: ijms-22-00992.nxml--Receptor
Caption: S protein or receptors that may worsen or protect against severe COVID-19 patient outcomes (**Table 1**)  Potential novel viral entry points through direct binding of SARS-CoV-2 spike protein and their corresponding mechanism of action during SARS-CoV-2 recognitionACE2DC-SIGNGRP78L-SIGNMGLMRNRP1TLR1/4/6
Genes (6): ACE2 CD209 CLEC4M HSPA5 NR3C2 NRP1
